Paper: PMC9167067
Source: Rummagene, which extracts columns of genes from supplementary tables. Genes are given as human symbols even where the study used another organism, and not in the table's order.

Column: ECAM2022-5929694.nxml--Gene_name
Caption: group compared with the DOR group. The identified proteins are listed and described in **Table 1**  Differentially expressed proteins in the KLP-treated group compared with the DOR groupQSOX1PON1ACAA2A1AG1B7Z1F8SAMPCO8GUBR4C2NFAHSAA1MIFSAPPRDX5PPIBPPIAPDIA6PSAPSNRPEH3C1UBE3BRAI1HEL180HPRT1
Genes (20): ACAA2, C2, FAH, H3C1, HPRT1, MIF, ORM1, PDIA6, PON1, PPIA, PPIB, PRDX5, PSAP, QSOX1, RAI1, SAA1, SNRPE, UBE3B, UBR4, XPNPEP1
